Paper: PMC13669588
Source: Rummagene, which extracts columns of genes from supplementary tables. Genes are given as human symbols even where the study used another organism, and not in the table's order.

Column: mmc4.docx-0-Name
Genes (49): HSP90B1, ANXA1, VCP, UBE2Z, CD151, SPTAN1, ENG, S100A11, CUL4B, VIM, XRCC6, SMC4, F2, TUBA1C, MVP, QSOX2, TGM2, ALDOA, DDX3X, ANPEP, ITIH2, DOCK1, UBA1, PRDX1, NCBP1, DDB1, PLSCR1, ANP32B, STK11, ANXA2, GANAB, LAMP2, GGT7, DDX17, SET, TSPYL2, AFP, S100A6, ENO1, RAN, PPM1G, THBS1, CDCP1, NRP1, PRKDC, PFKP, TFG, UBE4B, DDX27

Column: mmc4.docx-3-Name
Genes (20): MAPK8, NSFL1C, PRKDC, XBP1, VCP, STK11, DDIT3, ATF6, SKP2, EIF2S1, EIF2AK3, DOCK1, ERN1, THBS1, AFP, ATF4, BCL2, PPP1R15A, HSP90B1, UBXN6
